Paper: PMC7204270
Gene lists read by software from the paper's tables and supplementary files (Rummagene). Names were converted to human gene symbols, whatever the organism studied; row order is not kept.

Column: JO2020-3961735.nxml--Gene
Caption: of glial tumours, focusing on the use of genetic profile in the glioma subclassification (**Table 1**)  Genetic alterations in gioblastomaIDHEGFRATRXTP53PTENRB1CDKN2APTPRZ1KITPDGFRAMDM2NF1FGFR1, FGFR3METTERT
Genes (12): RB1, PTPRZ1, MET, MDM2, NF1, TERT, KIT, PDGFRA, TP53, ATRX, EGFR, PTEN
